Paper: PMC3812580
Gene lists read by software from the paper's tables and supplementary files (Rummagene). Names were converted to human gene symbols, whatever the organism studied; row order is not kept.

Column: sensors-13-09790.nxml--Name
Caption: script was used to extract the data from ELAN [70–72] annotations and fill in **Table 3**  Duration of proximity to the wired device and frequency of interaction (by interaction type) performed by 12 individual chimpanzeesC1C2C3C4C5C6C7C8C9C10C11C12Total
Genes (8): C12orf57 C2 C3 C4A C5 C6 C7 C9
